Paper: PMC8267011
Source: Rummagene, which extracts columns of genes from supplementary tables. Genes are given as human symbols even where the study used another organism, and not in the table's order.

Column: Table2.XLSX-Sheet1-ID
Caption: Click here for additional data file
Genes (184): SDC2 MIF ALDOB GPC4 NDST2 ALDOC KLF7 PGK1 PYGM PLIN2 HDLBP FAM162A NDST1 FOSL2 KDELR3 PNRC1 UGP2 EGFR GBE1 AKAP12 ADM HEXA HS3ST1 TIPARP RBPJ EDN2 ALDOA SDC3 HACL2 TNFAIP3 BGN PFKL DTNA CA12 SIAH2 IGFBP1 MYH9 SLC2A5 CITED2 IDS RRAGD TPD52 B3GALT6 LOX PFKFB3 FBP1 FOS PKP1 BNIP3L ETS1 STC1 ANKZF1 IL6 MT1E CSRP2 ZFP36 SLC37A4 NEDD4L ATF3 PPARGC1A GLRX PGM2 PPP1R3C AK4 HOXB9 DPYSL4 CHST3 HK2 CASP6 CAVIN1 NR3C1 PPP1R15A GPC1 LDHA PLAC8 GYS1 CDKN1A TGFBI SCARB1 SLC6A6 TES CDKN1B VHL EFNA1 STBD1 HSPA5 PGF CAV1 S100A4 SAP30 WSB1 CP LXN ENO2 PGM1 STC2 ERO1A FOXO3 PRKCA LARGE1 CHST2 SLC2A1 NDRG1 SDC4 PRDX5 BCL2 NFIL3 VLDLR P4HA1 ISG20 DUSP1 BHLHE40 CCNG2 F3 ERRFI1 CAVIN3 SRPX ENO3 EXT1 TMEM45A SELENBP1 PIM1 GAA SLC25A1 XPNPEP1 GALK1 KLF6 ADORA2B MAFF PDK3 IGFBP3 INHA TPI1 TPST2 EFNA3 NAGK MAP3K1 RORA KLHL24 ANXA2 PKLR TGFB3 PDGFB KDM3A MT2A DCN JMJD6 PAM CDKN1C PCK1 PDK1 VEGFA BTG1 GRHPR ANGPTL4 HMOX1 HK1 GCNT2 COL5A1 SERPINE1 AMPD3 CXCR4 DDIT4 PLAUR PPFIA4 TGM2 GAPDH MXI1 ATP7A IER3 P4HA2 IRS2 NOCT GPC3 ACKR3 GPI SLC2A3 JUN SULT2B1 ENO1 PFKP ZNF292 DDIT3 TPBG

Column: Table1.XLSX-Sheet1-ACKR3
Caption: Click here for additional data file
Genes (199): LALBA HAS1 NAGK MYH9 SDC3 PFKP SIAH2 BCL2 ERRFI1 LARGE1 PGM2 PRKCA AKAP12 SERPINE1 B4GALNT2 HEXA PFKL PPP1R3C PLAC8 STBD1 GAA FOSL2 NFIL3 FOXO3 PGK1 GRHPR CAVIN3 CCN2 SCARB1 LXN MT2A PAM RORA ADM ENO3 PRDX5 PFKFB3 ALDOB ZFP36 BHLHE40 DDIT4 TPI1 TES STC2 CAV1 PGAM2 FOS VEGFA IDS PKP1 KLHL24 BTG1 CHST3 PDGFB PDK1 SLC25A1 HOXB9 ENO2 LOX PPARGC1A PGF PPFIA4 HS3ST1 PLIN2 SLC2A3 ANKZF1 P4HA1 KLF7 IL6 EGFR TGFBI DTNA CCNG2 CDKN1A BGN NEDD4L SAP30 ZNF292 GLRX GAPDH CSRP2 AMPD3 FBP1 TPBG CDKN1B SLC2A1 EFNA3 GPC4 FAM162A UGP2 BRS3 JMJD6 IER3 GCK MIF GYS1 EXT1 PPP1R15A PLAUR BNIP3L WSB1 CXCR4 TGM2 GBE1 SDC2 ISG20 CCN5 JUN CP NOCT GPC3 NCAN SDC4 DUSP1 HDLBP EFNA1 NDRG1 CA12 MAP3K1 CHST2 IRS2 TMEM45A HK1 ATP7A TNFAIP3 ETS1 COL5A1 ANXA2 TGFB3 GAPDHS HSPA5 IGFBP3 P4HA2 ANGPTL4 B3GALT6 ENO1 VLDLR STC1 TPST2 HK2 CCN1 ERO1A TKTL1 PYGM SRPX ADORA2B NR3C1 EDN2 GALK1 XPNPEP1 HACL2 ATF3 NDST1 RRAGD LDHC NDST2 CASP6 F3 SELENBP1 KDELR3 PGM1 PIM1 PNRC1 PKLR ALDOA IGFBP1 SULT2B1 MXI1 PDK3 DDIT3 CITED2 KDM3A S100A4 VHL HMOX1 ALDOC DPYSL4 INHA GCNT2 SLC2A5 MT1E MAFF CAVIN1 TPD52 SLC6A6 TIPARP SLC37A4 DCN GPC1 AK4 LDHA GPI CDKN1C RBPJ KLF6 PHKG1 PCK1 KIF5A BCAN
